Paper: PMC3524125
Source: Rummagene, which extracts columns of genes from supplementary tables. Genes are given as human symbols even where the study used another organism, and not in the table's order.

Column: pone.0051153.s001.docx-0-Preamplification_Primer_Sets_for_Six-Gene_Panel
Caption: preamplified in 10 µl reactions on a 96-well plate using a preamplification primer cocktail (**Table S1**)  Preamplification Primer Sequences. (DOCX)  Click here for additional data file
Genes (5): AKT1 NRAS BRAF KRAS EGFR
